Paper: PMC11941967
Gene lists read by software from the paper's tables and supplementary files (Rummagene). Names were converted to human gene symbols, whatever the organism studied; row order is not kept.

Column: gels-11-00193.nxml-Table_5-Unnamed_0
Genes (6): CLIC1 PRB3 GPANK1 C6orf47 MSH5 BAG6
